Paper: PMC10302540 (part 16 of 19)
Gene lists read by software from the paper's tables and supplementary files (Rummagene). Names were converted to human gene symbols, whatever the organism studied; row order is not kept.

Column: mmc1.xlsx-G3_Positive-Names_of_the_transcripts_with_Gi3_-0_01
Caption: Table S1
Genes (1690): A1BG, A4GALT, ABCA10, ABCA7, ABCC8, ABHD1, ABHD14A, ABHD16B, ABHD17A, ABHD8, ABTB1, ACADS, ACAP1, ACAP3, ACBD4, ACKR1, ACSM1, ACTG2, ACTL10, ACY3, ADAD2, ADAM33, ADAMTS10, ADAMTS13, ADAMTS8, ADAMTSL5, ADAP1, ADAT3, ADCK5, ADCY4, ADGRB1, ADH1B, ADH1C, ADIPOQ, ADIRF, ADM5, ADRA2C, ADRB1, AFP, AGER, AGPAT2, AGR2, AGR3, AIFM3, AIP, AK1, AK5, AKR1C1, AKR7A3, AKR7L, ALB, ALDH16A1, ALDH1L1, ALDH3A1, ALKBH6, ALKBH7, ALOX15B, ALPL, ALS2CL, AMBP, AMDHD2, AMH, AMT, AMY2B, ANAPC11, ANG, ANGPTL4, ANGPTL6, ANGPTL7, ANKK1, ANKRD13D, ANKRD2, ANKRD24, ANKRD35, ANKRD53, ANKRD9, ANKS3, ANO9, ANTKMT, ANXA2R, ANXA8, AP5Z1, APBA3, APBB3, APOA1, APOBR, APOD, APOE, APOM, AQP5, AQP7, ARC, ARFRP1, ARHGAP22, ARHGAP27, ARHGAP4, ARHGAP45, ARHGEF1, ARID5A, ARL2, ARL4D, ARL6IP4, ARMC12, ARMC5, ARMH1, ARRDC1, ARRDC2, ARSA, ART5, ARTN, ARVCF, ASB2, ASCL2, ASGR1, ASIC3, ASMTL, ASPHD1, ASPSCR1, ATAD3A, ATAD3B, ATAD3C, ATG16L2, ATOH8, ATP5F1D, ATP5ME, ATP6V1B1, AURKAIP1, AVPR2, AZGP1, AZU1, B3GALT4, B3GAT3, B3GNT8, B4GALNT4, B4GALT7, B9D2, BAD, BAIAP2L2, BAIAP3, BATF, BATF3, BAX, BBC3, BBLN, BCAM, BCAN, BCL2L12, BCL7C, BEGAIN, BEND5, BEST4, BFSP2, BGLAP, BICDL2, BIK, BIN1, BIN3, BLK, BLOC1S1, BLVRB, BNIPL, BOLA1, BORCS6, BORCS8-MEF2B, BPIFB1, BPIFB2, BRAT1, BRICD5, BRMS1, BRSK1, BST2, BTNL9, C12orf57, C14orf180, C16orf86, C16orf89, C17orf107, C19orf18, C19orf25, C19orf33, C19orf73, C1QL1, C1QTNF12, C1QTNF4, C1orf122, C1orf159, C1orf35, C1orf53, C20orf204, C2CD4B, C2CD4C, C2CD4D, C2orf81, C7, C8G, CA11, CABP1, CABP4, CACNA1F, CACTIN, CADM3, CALML3, CALML5, CALML6, CAMK2B, CAPG, CAPN10, CAPN11, CAPN3, CAPN8, CAPS, CARD19, CARD9, CARMIL2, CASTOR1, CATIP, CAVIN3, CBLC, CCDC102A, CCDC106, CCDC107, CCDC12, CCDC124, CCDC154, CCDC157, CCDC159, CCDC17, CCDC178, CCDC183, CCDC24, CCDC28B, CCDC57, CCDC61, CCDC74A, CCDC74B, CCDC78, CCDC8, CCDC85B, CCDC88B, CCDC9, CCHCR1, CCL14, CCL17, CCL19, CCL21, CCM2L, CCN5, CCNO, CCR10, CCS, CD164L2, CD19, CD1C, CD27, CD300LG, CD320, CD3D, CD52, CD7, CD79A, CD79B, CDA, CDC34, CDC42EP5, CDH22, CDK10, CDK3, CDKN1C, CEBPD, CELF6, CEMP1, CENATAC, CENPT, CFAP119, CFAP144, CFAP184, CFAP410, CFAP45, CFAP65, CFAP73, CFAP90, CFB, CFD, CFP, CGB7, CHAD, CHADL, CHCHD10, CHCHD5, CHIT1, CHLSN, CHMP2A, CHMP6, CHRD, CHRNA10, CHST12, CHST5, CHST8, CHTF18, CIAO3, CIB3, CIDEA, CIDEC, CIMAP1B, CIMAP1C, CIMIP2B, CIRBP, CISD3, CITED1, CITED4, CKB, CLASRP, CLBA1, CLCNKA, CLDN11, CLDN15, CLDN19, CLDN3, CLDN5, CLEC10A, CLEC11A, CLEC18A, CLEC3B, CLEC4F, CLIC3, CLMB, CLPSL1, CLTB, CLVS1, CLXN, CMA1, CNFN, CNN1, COL11A2, COL16A1, COL17A1, COL18A1, COL23A1, COL7A1, COL9A2, COL9A3, COLEC11, COLQ, COMMD4, COMTD1, COPE, COPS9, COQ4, CORO1A, CORO6, CORT, COX4I1, COX4I2, COX6B2, COX7A1, COXFA4L2, CPLX1, CPNE7, CPT1B, CPTP, CPXM1, CPZ, CRACR2B, CRIP1, CRIP2, CRIP3, CRLF1, CROCC, CRYGS, CRYM, CSAD, CSDC2, CST3, CST4, CST6, CST9, CTRL, CTSG, CTSW, CTU1, CTXN1, CXCL14, CXCL2, CYBA, CYGB, CYP11A1, CYP21A2, CYP2D6, CYP2D7, CYP2E1, CYP4B1, CYP4F12, CYP4F22, CYP4F8, CYP4Z1, CYSRT1, D2HGDH, DACT2, DAPK3, DBP, DCST2, DCXR, DDAH2, DDRGK1, DDTL, DECR2, DEF6, DEFB1, DEGS2, DENND6B, DES, DGCR6, DGCR6L, DHH, DHRS2, DHRS4, DHRS4L2, DIO3, DIPK1B, DIRAS3, DLK2, DMAP1, DMKN, DMPK, DMRTC1B, DNAAF1, DNAAF3, DNAJC17, DNAJC4, DNALI1, DNASE1L2, DNASE1L3, DNLZ, DNPH1, DOC2A, DOHH, DOK1, DOK7, DPEP1, DPM3, DPP7, DRAP1, DRC12, DRC2, DRC3, DRD4, DUS3L, DUSP15, DUSP2, DUSP23, DVL1, DYNLRB2, E4F1, EBF4, EBI3, ECHDC2, ECI1, ECRG4, ECSCR, EDF1, EDN3, EEF1A2, EEF1D, EFCC1, EFHD2, EGFL7, EGFL8, EGLN2, EIF3G, EIF4EBP3, ELMO3, ELN, ELOB, EMC9, EMID1, EMILIN1, EMILIN3, EMX1, ENDOG, ENGASE, ENKD1, ENO3, ENTPD8, ENTREP1, EPHB6, EPS8L1, EPS8L2, ESPN, ESPNL, ETFB, ETV2, EVA1B, EVL, EXD3, EXOC3L1, EXOC3L2, EXOC3L4, EXOSC4, F10, F12, F7, FAAH, FAAP20, FABP4, FAM110A, FAM110D, FAM167B, FAM174C, FAM180B, FAM181B, FAM186A, FAM193B, FAM3A, FAM3D, FAM43B, FAM50A, FAM53A, FASTK, FAU, FBLL1, FBXL15, FBXL8, FBXO2, FBXO24, FBXO44, FCER1A, FCER2, FCGBP, FCGRT, FCN1, FCN2, FDCSP, FDX2, FDXR, FES, FFAR3, FGD3, FIS1, FITM1, FKBP2, FKBP8, FLT3LG, FLYWCH1, FLYWCH2, FOLR1, FOS, FOSB, FOXD4, FOXH1, FOXJ1, FOXS1, FSCN2, FSTL3, FUOM, FUT7, FUZ, FXYD1, FXYD2, FXYD7, G0S2, GADD45B, GADD45G, GADD45GIP1, GAL3ST1, GALK1, GALNT16, GAMT, GARIN5A, GAS2L2, GAS6, GCHFR, GDF10, GDF15, GFAP, GFER, GFRA2, GGN, GGT5, GGT6, GGTLC2, GHRL, GIGYF1, GIMAP1, GIPC1, GIPR, GJA4, GJB1, GJC2, GJC3, GLI1, GLI4, GLIS1, GLYCTK, GMFG, GNB1L, GNB3, GNG7, GNLY, GNMT, GNPTG, GP2, GPAT2, GPBAR1, GPD1, GPIHBP1, GPR146, GPR162, GPR35, GPRC5C, GPSM1, GPT, GPX1, GPX4, GRAP, GRIA4, GRIK5, GRIN1, GRP, GSC, GSDMD, GSTM1, GSTM2, GSTM5, GSTT2, GUCY2D, GUK1, GYPC, GZMH, GZMM, H1-10, H2AC18, H2AC20, H2AJ, H4C11, HAAO, HAGHL, HAMP, HAP1, HAPLN2, HAS1, HAUS7, HBA1, HBA2, HBB, HCFC1R1, HCST, HDAC10, HDAC11, HDGFL2, HDHD3, HES4, HEXD, HEXIM2, HGFAC, HIC1, HIGD1B, HIGD2A, HLA-F, HLA-G, HLX, HMG20B, HMGCS2, HOMER3, HOXC5, HOXD9, HP, HPN, HPX, HRAS, HRC, HRCT1, HSBP1L1, HSD11B1L, HSD17B1, HSD17B14, HSD17B8, HSF4, HSPA12B, HSPB1, HSPB2, HSPB6, HSPB9, HSPBP1, HYAL1, HYI, ICAM2, ICAM3, ICAM4, ID1, IDUA, IER2, IER3, IER5L, IFFO1, IFI27L1, IFI27L2, IFI35, IFITM3, IFT43, IGDCC3, IGFALS, IGFBP2, IGFBP4, IGFBP6, IGFLR1, IGFN1, IGSF21, IGSF22, IL11RA, IL17B, IL34, IL3RA, INAFM1, INKA1, INMT, INO80B, INO80E, INSYN1, IQCN, IRF2BP1, IRF3, IRF7, IRX1, IRX3, IRX4, ISG15, ISG20, ISOC2, ISYNA1, ITGA7, ITIH3, ITIH4, ITPA, ITPKA, IZUMO4, JMJD7-PLA2G4B, JOSD2, JSRP1, JUN, JUNB, JUND, KANK3, KCNH3, KCNIP2, KCNIP3, KCNJ11, KCNK15, KCNK7, KCNMB1, KCP, KCTD17, KIF12, KIF17, KIF19, KIF7, KIFC2, KISS1, KLC3, KLF15, KLF16, KLF2, KLHDC4, KLHDC7A, KLHDC9, KLHL17, KLHL35, KLK1, KLK10, KLK11, KLK2, KLK5, KLK7, KLK8, KMT5C, KNDC1, KPTN, KRT14, KRT15, KRT16, KRT17, KRT19, KRT32, KRT5, KRT7, KRT81, KRT86, KRTAP5-9, LAGE3, LAMTOR2, LAMTOR4, LAT, LBX2, LCAT, LCN10, LCN12, LDHD, LDLRAD2, LEFTY2, LENG1, LENG9, LEP, LGALS12, LGALS2, LGALS4, LGALS7, LGALS9C, LGI4, LGR6, LIMD2, LIME1, LIMS2, LIN7B, LIPE, LKAAEAR1, LMF1, LMNA, LMNTD2, LMTK1, LMTK3, LOC728392, LOC728743, LRFN2, LRG1, LRP3, LRRC24, LRRC26, LRRC45, LRRC46, LRRC4B, LRRC56, LRRC73, LRRC75B, LRRN4CL, LSM7, LSMEM2, LSP1, LST1, LTB, LTBP4, LTC4S, LTF, LTK, LY6D, LY6H, LYG1, LYL1, LYSMD4, LZTS2, MACROD1, MAD1L1, MAFK, MAG, MAGED4, MAGIX, MAL, MAMDC4, MAP1LC3A, MAP2K2, MAP4K1, MAPK11, MAPK12, MAPK15, MAPK8IP3, MATK, MBD3, MBLAC1, MCRIP1, MCRIP2, MDFI, MED16, MEF2B, MEGF6, MEIS3, MEOX1, MESP1, MESP2, METRN, METRNL, METTL26, METTL27, MFAP4, MFRP, MFSD2B, MGMT, MIA, MIB2, MICALL2, MICOS13, MIF, MIIP, MLPH, MLXIPL, MMEL1, MMP17, MMP23B, MMP24, MMP28, MOB2, MORN1, MPG, MPND, MPST, MRGPRF, MRM1, MRNIP, MRPL23, MRPL28, MRPL41, MRPL52, MRPL53, MRPL54, MRPL55, MRPS26, MRPS34, MS4A15, MSANTD1, MSLN, MSS51, MST1, MSX1, MT1A, MT1E, MT1M, MT1X, MT2A, MTLN, MUC1, MUC12, MUC6, MUCL1, MUSTN1, MVB12A, MVD, MXD3, MXD4, MXRA8, MYBPC1, MYH11, MYH3, MYH7B, MYL11, MYL5, MYL6B, MYL9, MYO15A, MYO15B, MYO18A, MYO7B, MYOM2, MZF1, MZT2A, MZT2B, NAA38, NAALADL1, NACA2, NAGPA, NANOS3, NAPRT, NAPSA, NAT14, NBL1, NDOR1, NDUFA11, NDUFA13, NDUFA2, NDUFA3, NDUFA7, NDUFB7, NDUFB8, NDUFS6, NDUFS7, NDUFS8, NECAB2, NEIL1, NENF, NEU4, NEURL2, NFATC4, NFE2, NFKBIB, NFKBIL1, NGFR, NHERF2, NHLRC4, NIBAN3, NICOL1, NKD2, NKG7, NKPD1, NME1-NME2, NME3, NMRAL1, NNAT, NOC4L, NOL12, NOP53, NOSIP, NOXA1, NOXO1, NPAS1, NPB, NPDC1, NPEPL1, NPFF, NPIPB3, NPM2, NPW, NR4A1, NRG2, NRGN, NRN1L, NRXN2, NSG1, NT5C, NT5M, NTF4, NTHL1, NTN5, NTRK1, NUBP2, NUDT1, NUDT14, NUDT16L1, NUDT18, NUDT22, NUDT8, NUPR1, NUTM2A, NXNL2, NYAP1, OBP2A, OBP2B, OBSCN, OCEL1, ODAD1, ODAD3, OGFOD2, OGFR, OLFM4, OSR1, OTOA, OXER1, OXLD1, P2RX6, P2RY11, P3H3, PACSIN3, PAFAH1B3, PALM, PALM3, PAM16, PAMR1, PAOX, PAQR6, PARP10, PAXX, PBX4, PCED1A, PCK1, PCOLCE, PCP2, PCSK1N, PCSK4, PDCD1, PDE6B, PDLIM2, PDLIM4, PDLIM7, PDZD4, PDZK1, PDZK1IP1, PEBP4, PENK, PER1, PERM1, PEX11G, PEX16, PEX39, PGF, PGGHG, PGLS, PGLYRP2, PHLDA3, PHLDB3, PHPT1, PHYHD1, PHYHIP, PI16, PIDD1, PIERCE1, PIGQ, PIGR, PILRB, PIN1, PIP, PIP5KL1, PITX1, PKDCC, PKN3, PLA2G10, PLA2G2A, PLA2G6, PLAAT2, PLAAT3, PLAAT4, PLAC9, PLCH2, PLD4, PLEKHA4, PLEKHF1, PLEKHH3, PLEKHJ1, PLEKHN1, PLEKHO1, PLIN1, PLIN4, PLIN5, PLLP, PLPPR3, PMVK, PNCK, PNKP, PNMT, PNPLA2, PNPLA7, PODNL1, POLD4, POLR2I, POLR2L, POMC, PPAN, PPDPF, PPM1J, PPM1N, PPOX, PPP1R12C, PPP1R14A, PPP1R16A, PPP1R1A, PPP1R1B, PPP1R35, PPP1R3F, PPP2R3B, PQBP1, PRAM1, PRCD, PRDX5, PRG2, PRICKLE4, PRKRIP1, PROC, PROCA1, PRODH, PRR15, PRR22, PRR29, PRR5, PRR7, PRRG2, PRRT1, PRRX2, PRSS22, PRSS27, PRSS36, PRSS50, PRSS53, PRX, PSD, PSMB10, PSMG3, PSMG4, PSTPIP1, PTGDS, PTGER1, PTGES2, PTGIR, PTH1R, PTMS, PTN, PTOV1, PTPRCAP, PTRH1, PUS1, PUSL1, PVALB, PVRIG, PWWP2B, PYCARD, PYDC1, PYGM, PYROXD2, PYY, QTGAL, QTRT1, RAB17, RAB24, RAB26, RAB4B, RABAC1, RABEP2, RADIL, RAMP1, RAMP2, RAMP3, RANGRF, RAPGEF3, RARRES2, RASAL3, RASD1, RASGRP2, RASIP1, RASL10A, RASL11A, RASSF7, RBBP8NL, RBM42, RBP1, RBP4, RBP5, RBP7, RCN3, RDH5, REC8, REEP2, REEP6, RELL2, REM2, RENBP, RERGL, REX1BD, RFNG, RFXANK, RGL3, RGS11, RGS14, RHBDD3, RHBDL1, RHOD, RHOT2, RHOV, RHOXF1, RHPN1, RIBC1, RILP, RILPL2, RIN1, RNASEH2C, RND2, RNF112, RNF126, RNF166, RNF183, RNF208, ROBO3, ROGDI, ROM1, ROMO1, ROPN1L, RPL13, RPL13A, RPL18, RPL18A, RPL28, RPL29, RPL35, RPL36, RPL37A, RPL8, RPLP1, RPLP2, RPP21, RPP25L, RPS15, RPS19, RPS19BP1, RPS21, RPS9, RPUSD1, RRAD, RRAS, RRP1, RSPH1, S100A1, S100A13, S100A14, S100A2, S100B, S1PR4, SAA1, SAA2, SAA4, SAC3D1, SACK1E, SAMD11, SAPCD1, SARDH, SART1, SAXO4, SAXO5, SCAND1, SCARA5, SCARF2, SCGB1D2, SCGB2A1, SCGB2A2, SCGB3A1, SCN1B, SCNN1D, SCO2, SCRN2, SCT, SCX, SDF2L1, SDHAF1, SDSL, SEC14L2, SELENOM, SELENOO, SELENOW, SELP, SEMA3B, SEMA3G, SEMA6B, SEMA6C, SERF2, SERPINA11, SERPINA5, SERPINF2, SERTAD1, SF3A2, SFN, SFTPD, SGCA, SGK2, SH2B1, SH2B2, SH2D3A, SH3GLB2, SH3TC1, SHC2, SHF, SHISAL2A, SHROOM1, SIGIRR, SIL1, SIPA1, SIRT6, SIT1, SIVA1, SIX5, SLC13A2, SLC16A11, SLC16A8, SLC1A7, SLC22A11, SLC22A17, SLC25A29, SLC25A34, SLC25A6, SLC26A3, SLC27A1, SLC27A5, SLC2A4RG, SLC33A2, SLC34A3, SLC44A4, SLC45A1, SLC49A3, SLC52A1, SLC66A2, SLC67A1, SLC75A1, SLC7A10, SLC7A3, SLC7A4, SLC9A5, SLPI, SLX1B, SLX9, SMARCD3, SMIM29, SNAI3, SNAPC2, SNCG, SNORC, SNRNP35, SNRNP70, SOCS1, SOD3, SORBS3, SOWAHD, SOX10, SOX17, SOX18, SP5, SPACA4, SPACA6, SPAG8, SPATA2L, SPDEF, SPEF1, SPEG, SPHK1, SPIB, SPNS2, SPNS3, SPON2, SPPL2B, SPRN, SPSB2, SPSB3, SPTBN4, SPTBN5, SRARP, SRPK3, SRRM3, SSBP4, SSNA1, STAC2, STAP2, STARD10, STC2, STK11, STK32C, STMN3, STPG3, STRC, STUB1, STX1B, SULT1A1, SULT1A2, SULT1A3, SULT2B1, SURF2, SUSD3, SYCE1, SYCE1L, SYCE3, SYN2, SYNC, SYNE4, SYT12, SYT8, SYTL1, TAC1, TAGLN, TAMALIN, TAT, TBC1D10C, TBC1D3B, TBC1D3C, TBKBP1, TBX1, TBX2, TBX6, TCAP, TCEA2, TCEAL2, TCEAL3, TCEAL5, TCEAL6, TCF15, TCIRG1, TCN1, TDRD10, TEDC1, TEKT2, TEKT3, TEKT4, TEKT5, TEKTIP1, TELO2, TEN1, TENT5B, TESC, TEX264, TF, TFAP2B, TFAP2E, TFEB, TFF1, TFF3, TFPT, TGFB1I1, THAP3, THAP7, THOC6, THRSP, TIGD5, TIMM13, TIMP1, TIMP4, TLE2, TLE5, TLE6, TM7SF2, TMED1, TMEM101, TMEM121, TMEM129, TMEM132C, TMEM134, TMEM141, TMEM160, TMEM175, TMEM178A, TMEM184A, TMEM204, TMEM205, TMEM240, TMEM255B, TMEM256, TMEM259, TMEM59L, TMEM61, TMEM86B, TMEM88, TMEM91, TMIGD2, TMOD1, TMPRSS3, TMPRSS5, TMPRSS6, TMUB1, TNFRSF12A, TNFRSF13B, TNFRSF14, TNFRSF18, TNFRSF25, TNFRSF4, TNFRSF6B, TNFSF12, TNFSF12-TNFSF13, TNIP2, TNK2, TNMD, TNNC1, TNNC2, TNNI2, TNNI3, TNNT1, TNNT2, TNNT3, TNXB, TP53AIP1, TP53I13, TPGS1, TPM2, TPPP3, TPRN, TPSAB1, TPSB2, TPSG1, TRABD, TRADD, TRAPPC5, TRAPPC6A, TRARG1, TREX1, TREX2, TRIM17, TRIM29, TRIM46, TRIM74, TRIP6, TRIR, TRMT1, TRMT2A, TRMT61A, TSC22D4, TSKS, TSLIG3C, TSNAXIP1, TSPAN10, TSPAN32, TSPAN4, TSPAN7, TSPO, TSPOAP1, TSR3, TSSC4, TST, TSTD1, TTC16, TTC36, TTLL9, TUBA3D, TUBA3E, TUBB2B, TUBB8, TWIST2, TXNRD2, TYMP, TYROBP, U2AF1L4, UBALD1, UBTD1, UBXN1, UBXN11, UBXN6, UCN, UFSP1, UPK3A, UPK3B, UPK3BL1, UQCC3, UQCR11, UQCRQ, USE1, USHBP1, VAMP5, VASN, VAX2, VEGFD, VENTX, VILL, VIPR2, VMO1, VPREB3, VPS28, VPS37D, VPS9D1, VSIG2, VSTM2L, VWA1, VWCE, WDR13, WDR18, WDR83, WDR86, WDR97, WFDC2, WFIKKN1, WIF1, WNK4, WNT10A, WNT11, WNT4, WNT6, WTIP, XAB2, YDJC, YJEFN3, YJU2, YJU2B, YPEL3, YPEL4, ZAP70, ZBTB17, ZBTB48, ZDHHC24, ZFAND2B, ZFP36, ZFPM1, ZFTRAF1, ZG16B, ZGLP1, ZGPAT, ZMYND10, ZMYND15, ZNF205, ZNF219, ZNF296, ZNF358, ZNF385A, ZNF414, ZNF428, ZNF444, ZNF446, ZNF467, ZNF513, ZNF524, ZNF579, ZNF580, ZNF593, ZNF628, ZNF653, ZNF668, ZNF688, ZNF692, ZNF771, ZNF775, ZNF784, ZNF787, ZNF837, ZNHIT1, ZNHIT2, ZNRD2, ZSCAN1, ZSCAN18

Column: mmc1.xlsx-G4_Negative-Names_of_the_transcripts_with_Gi4_-0_01
Caption: Table S1
Genes (550): AARD, ABCA13, ABCA5, ACTG2, ACTR3B, ADAM11, ADAM32, ADGRA3, ADORA1, ADRA2B, ALB, ALDH1L1, ALDH3A1, ALDOC, ALKAL2, AMY1A, ANGPTL7, ANXA8, ANXA8L1, AP3B2, APBA1, APCDD1L, AQP4, AQP5, AQP6, ARC, ARHGEF28, ARK2C, ART3, AS3MT, ASIC1, ASPHD1, ASPNAT, ASTN1, ATL2, ATP6V1B1, B3GALT1, BARX2, BBOX1, BCAN, BCL11A, BCL2L10, BEGAIN, BEND7, BEX1, BEX2, BMP5, BPI, BRINP2, BRSK1, BSN, C10orf90, C1QL1, C1QL4, C1orf226, C22orf23, C4BPA, C6orf141, C6orf15, CA11, CA13, CA3, CACNB2, CADM2, CAMK2B, CAND2, CAPN6, CASKIN1, CCDC158, CCDC169, CCN6, CD164L2, CDH12, CDH4, CDHR3, CDKL2, CDNF, CELF4, CELF5, CELSR2, CENPV, CFAP91, CHADL, CHDH, CHMP4C, CHODL, CHPT1, CHRM3, CHRNB2, CHST4, CHST5, CHST9, CIART, CIMAP3, CIMIP2C, CITED1, CLDN10, CLDN19, CLDN8, CLTRN, CLUL1, CLXN, CNGA1, CNNM1, CNTFR, CNTNAP3, COBL, COL11A2, COL28A1, COL2A1, COL9A3, CPB1, CRABP1, CRHR1, CRISPLD1, CRTAC1, CRYAB, CST9, CXCL5, CYP24A1, CYP2A6, CYP39A1, DACT2, DAPL1, DCDC2, DCX, DDX25, DGAT2, DHRS11, DIRAS1, DLEC1, DLGAP1, DLK2, DLL3, DLX6, DMD, DMKN, DMRTC1B, DMTN, DNAJC6, DNER, DOC2A, DOCK3, DPP6, DPY19L2, DRD2, DSC3, DSG1, DSG3, ECHDC3, ECRG4, EDAR, EDN3, EFNB3, ELF5, EMILIN3, ENHO, ENTREP1, EPHA7, EPHB1, EPHB3, EPHX4, ERICH5, ERRFI1, ESYT3, ETV4, EXTL1, FABP7, FAM131C, FAM184A, FAM216A, FAM3D, FAM86B1, FAT2, FAXC, FBLL1, FBN3, FBXO2, FERMT1, FGF17, FGF9, FGFR2, FHIT, FOLR1, FOXC1, FOXI1, FREM2, FRMD3, FZD7, FZD9, GABBR2, GABRP, GAL3ST1, GAS2, GDF1, GDF5, GFAP, GFRA3, GGT7, GJB3, GLB1L2, GLDC, GLP1R, GLRB, GNAZ, GOLGA8A, GPLD1, GPM6B, GPR12, GPRIN2, GPT, GPT2, GRIA1, GRIA2, GRIA4, GRIK1, GSTA1, HACD1, HAP1, HAS3, HEPACAM2, HIF3A, HLF, HMGCLL1, HOMER2, HPSE2, HRCT1, HSPA4L, ICA1L, ID4, IFFO2, IGSF1, IL17B, IL17RB, IL17RD, IL22RA1, IL36R, INSYN2B, IRS2, IRX1, ITGB8, ITIH2, ITPRID1, KANK1, KBTBD12, KCNB1, KCNC1, KCNG1, KCNH2, KCNH8, KCNIP3, KCNJ16, KCNK3, KCNQ4, KCNS1, KCTD14, KHDC1, KIF5A, KIT, KLF15, KLF5, KLHL13, KLHL21, KLHL31, KLHL32, KLK10, KLK5, KLK6, KLK7, KLK8, KRT14, KRT15, KRT16, KRT17, KRT23, KRT5, KRT6B, KRT6C, KRT83, KRTCAP3, KSR2, KY, L3MBTL4, LAMA3, LAMC2, LARGE2, LDHB, LGALS7, LGR6, LMO3, LPO, LRAT, LRP2, LRP6, LRRC3B, LY6D, MAGI1, MAOA, MAP2, MAP7D2, MAPK4, MAPK8IP1, MAST1, MAT1A, MATN4, MCOLN3, MELTF, MESP1, MFSD6L, MGP, MIA, MLXIPL, MPL, MPPED2, MRGPRX3, MSI1, MSLN, MT1X, MTURN, MUC15, MXI1, MYBPC1, MYC, MYH7B, MYOZ1, NAV2, NCALD, NCAN, NCMAP, NDRG2, NEDD4L, NES, NFASC, NFIB, NFIX, NKPD1, NMNAT3, NOL4, NOVA1, NPM2, NPY1R, NPY5R, NRBP2, NRG2, NRTN, NRXN1, NT5M, NTF3, NTF4, NTRK2, NTRK3, NWD1, NYAP1, OBSCN, OGDHL, OLFM4, OSBPL1A, OSR1, OXGR1, OXTR, PACRG, PAH, PAK5, PCDH11X, PCDH8, PCSK1N, PDE1C, PDE9A, PEG3, PEX5L, PHF21B, PHGDH, PHLPP1, PI15, PI3, PIK3C2G, PKP1, PLAAT5, PLD5, PLEKHB1, PLEKHG4, PLEKHG4B, PLP1, PLPPR1, PLPPR3, PM20D2, POPDC3, PPFIA4, PPM1E, PPP1R14A, PPP1R14C, PPP1R1B, PPP1R9A, PPP4R4, PROM1, PRPH, PRR4, PRSS12, PRSS16, PRSS3, PRSS50, PSD2, PTCHD1, PTPN20, PTPRQ, PTPRZ1, PTX3, QRFPR, QRICH2, RAB40B, RADIL, RASGEF1C, RASL10B, RASSF10, RAVER2, RBP7, RCOR2, REEP2, RERG, RERGL, RGMA, RGN, RGS6, RGS9, RHCG, RIC3, RIMS2, RND2, RNF128, RNF182, RNF222, ROPN1, ROPN1B, RPS6KA6, RSPO4, RUNDC3A, RYR3, S100A1, S100B, SAMD5, SAPCD1, SCAND3, SCG3, SCGB3A1, SCGN, SCML2, SCN5A, SCNN1B, SCNN1G, SCRG1, SDK2, SEC14L5, SEMA4G, SERPINA6, SERPINB5, SFRP1, SGK2, SH3BGR, SHC4, SLC16A11, SLC25A27, SLC27A6, SLC28A1, SLC34A2, SLC35F3, SLC38A3, SLC4A3, SLC5A1, SLC60A1, SLC6A11, SLC6A14, SLC6A15, SLC7A3, SLC7A4, SLITRK5, SMOC1, SMYD1, SNORC, SNX32, SORBS2, SOSTDC1, SOX10, SOX6, SOX8, SPEG, SRSF12, STAC2, STC2, STOX2, SULT4A1, SUSD4, SYN2, SYNGR1, SYNM, SYT8, TAFA3, TAT, TCEAL2, TF, TFCP2L1, TGM5, THNSL1, TLCD4, TM4SF1, TMEM139, TMEM213, TMEM231, TMEM61, TMEM74, TMPRSS5, TMSB15A, TPPP, TRIM2, TRIM29, TRIM9, TRMT9B, TRNP1, TSLP, TSPOAP1, TTYH1, TUB, TUBB2B, TUSC3, UGT8, UNC80, USH1C, USP2, VEGFD, VGLL1, VIT, VWA7, VWDE, VXN, WDR17, WFDC2, WIF1, WNK2, WNK3, WNT3, WNT6, XK, ZDHHC15, ZIC1, ZNF462, ZNF483, ZNF488, ZNF662, ZNF667, ZNF750, ZNF883

Column: mmc1.xlsx-G4_Positive-Names_of_the_transcripts_with_Gi4_-0_01
Caption: Table S1
Genes (1592): ABCA12, ABCA6, ABCA8, ABCA9, ABCB1, ABCB4, ABCC11, ABCC12, ABCC3, ABCC4, ABCD2, ABI3, ABI3BP, ACAP1, ACKR1, ACP3, ACP5, ACRBP, ACSL5, ACY3, ADA, ADA2, ADAM12, ADAM19, ADAM23, ADAM28, ADAM8, ADAMDEC1, ADAMTS12, ADAMTS14, ADAMTS16, ADAMTS2, ADAMTS4, ADAMTS6, ADAMTS7, ADAMTSL1, ADAMTSL2, ADAP2, ADCY7, ADGRD1, ADGRE1, ADGRE2, ADGRF4, ADGRG5, ADORA2A, ADORA3, AEBP1, AGAP2, AGR2, AGR3, AIF1, AIM2, AKAP5, AKNA, ALDH1A1, ALDH1L2, ALOX15B, ALOX5, ALOX5AP, ALPK2, AMPH, ANGPTL2, ANGPTL6, ANKRD22, ANKRD30A, ANKRD44, ANKRD55, ANTXR1, AOAH, AOX1, APBB1IP, APLNR, APOBEC3A, APOBEC3C, APOBEC3D, APOBEC3G, APOBEC3H, APOBR, APOC1, APOC2, APOD, APOE, APOL1, APOL2, APOL3, APOL4, APOL6, AQP9, AR, ARHGAP15, ARHGAP25, ARHGAP28, ARHGAP30, ARHGAP4, ARHGAP45, ARHGAP9, ARHGDIB, ARHGEF38, ARL11, ARMC3, ARMH4, ARPC1B, ARRDC5, ARSB, ARSI, ASB2, ASCL2, ASCL4, ASGR2, ASPHD2, ASPN, ATP10A, ATP1A3, ATP2A3, ATP6V0D2, AXL, B2M, B4GALNT2, BANK1, BASP1, BATF, BATF2, BATF3, BCAS1, BCAT1, BCL11B, BCL2A1, BEAN1, BEND4, BEND6, BFSP2, BGN, BHLHE22, BICC1, BIN2, BIRC3, BIRC7, BLK, BLNK, BMAL2, BMP1, BMP4, BMP8A, BNC2, BPIFB1, BST1, BST2, BTBD19, BTK, BTLA, BTN3A2, BTN3A3, C11orf21, C16orf54, C19orf38, C1QA, C1QB, C1QC, C1QTNF3, C1QTNF6, C1QTNF7, C1R, C1S, C1orf162, C1orf54, C2, C2CD4A, C2CD4B, C3, C3AR1, C4A, C5AR1, C5orf58, C7, C9orf152, CACNA1E, CACNA1H, CACNG4, CADM3, CADPS, CALHM5, CALHM6, CALML5, CAMK2A, CAMK4, CAMP, CAPN13, CAPN9, CAPSL, CARD11, CARD16, CARD9, CARMIL2, CASP1, CASP10, CASP4, CASP5, CASS4, CATSPER1, CATSPERB, CBLN2, CCDC69, CCDC80, CCDC88B, CCIN, CCL11, CCL13, CCL17, CCL18, CCL19, CCL2, CCL20, CCL21, CCL22, CCL3, CCL3L1, CCL4, CCL4L2, CCL5, CCL7, CCL8, CCN4, CCN5, CCND2, CCNO, CCR1, CCR2, CCR3, CCR4, CCR5, CCR6, CCR7, CCR8, CCRL2, CD101, CD163, CD177, CD180, CD19, CD1A, CD1B, CD1C, CD1D, CD1E, CD2, CD200R1, CD209, CD22, CD226, CD244, CD247, CD27, CD274, CD28, CD300A, CD300C, CD300E, CD300LB, CD300LF, CD33, CD37, CD38, CD3D, CD3E, CD3G, CD4, CD40, CD40LG, CD48, CD5, CD52, CD53, CD6, CD68, CD69, CD7, CD70, CD72, CD74, CD79A, CD79B, CD80, CD83, CD84, CD86, CD8A, CD8B, CD96, CDC20B, CDH11, CDH2, CDHR1, CDK15, CDSN, CDX1, CEACAM21, CEACAM4, CEACAM5, CEACAM6, CEACAM7, CEBPE, CELF2, CEMIP, CERCAM, CERKL, CES1, CETP, CFAP45, CFB, CFH, CFP, CH25H, CHIT1, CHL1, CHRD, CHRNA1, CHRNA6, CHST11, CHST13, CHSY3, CIBAR2, CIITA, CILP, CILP2, CIROZ, CLCA2, CLDN14, CLEC10A, CLEC11A, CLEC12A, CLEC17A, CLEC2B, CLEC3A, CLEC4A, CLEC4D, CLEC4E, CLEC5A, CLEC7A, CLEC9A, CLIC2, CLIC3, CLIC6, CMKLR1, CMKLR2, CMPK2, CMTM3, CNGA3, CNIH3, CNR2, CNRIP1, CNTN1, CNTNAP2, COL10A1, COL11A1, COL12A1, COL13A1, COL14A1, COL15A1, COL1A1, COL1A2, COL24A1, COL3A1, COL4A4, COL5A1, COL5A2, COL5A3, COL6A1, COL6A2, COL6A3, COL6A5, COL6A6, COL8A1, COL8A2, COMP, COPZ2, CORIN, CORO1A, COTL1, COXFA4L3, CPA3, CPA6, CPED1, CPN2, CPNE5, CPVL, CPXM1, CPZ, CR1, CR1L, CR2, CRACD, CRAT, CREB3L1, CRIP1, CRISP3, CRISPLD2, CRTAM, CRYBB1, CRYBG2, CRYM, CSDC2, CSF1R, CSF2RA, CSF2RB, CSF3R, CSMD2, CST1, CST2, CST4, CST6, CST7, CTHRC1, CTLA4, CTSC, CTSG, CTSK, CTSL, CTSS, CTSW, CXCL10, CXCL11, CXCL12, CXCL13, CXCL14, CXCL17, CXCL9, CXCR1, CXCR3, CXCR4, CXCR5, CXCR6, CYBB, CYP19A1, CYP1B1, CYP21A2, CYP4F8, CYP4Z1, CYS1, CYSLTR1, CYSLTR2, CYTH4, CYTIP, DAB2, DACT1, DACT3, DAPP1, DCANP1, DCN, DCSTAMP, DDX60, DEGS2, DENND1C, DEPDC7, DERL3, DHH, DHRS2, DHRS9, DIO2, DKK2, DLEU7, DNAAF3, DNAH8, DNAJC22, DNAJC5B, DNASE2B, DOCK10, DOCK11, DOCK2, DOCK8, DOK2, DOK3, DPEP1, DPEP2, DPP4, DPT, DPYD, DPYSL3, DQX1, DRD4, DRP2, DTHD1, E2F8, EAF2, EBI3, ECM1, ECM2, EDIL3, EDN2, EGFL6, EGLN3, ELN, EMB, EMILIN1, EMILIN2, EMP3, EMX2, ENOX1, ENTHD1, EOMES, EPHA3, EPHB2, EPSTI1, EPYC, ERAP2, ERMN, ESPN, ETS1, ETV7, EVI2A, EVI2B, F13A1, F2R, F2RL2, F5, F7, FAM177B, FAM20A, FAM78A, FAP, FAS, FASLG, FAT3, FBLN1, FBLN2, FBN1, FBN2, FCER1A, FCER1G, FCER2, FCGR1A, FCGR2A, FCGR2B, FCGR2C, FCGR3A, FCGR3B, FCHO1, FCMR, FCN1, FCRL1, FCRL2, FCRL3, FCRL4, FCRL5, FCRL6, FCRLA, FERMT3, FFAR4, FGD2, FGD3, FGF14, FGF18, FGF5, FGF7, FGL2, FGR, FHAD1, FIBCD1, FIBIN, FILIP1L, FLI1, FLNC, FLRT2, FLT3, FLT3LG, FLVCR2, FMNL1, FMNL3, FMO1, FMO3, FN1, FNDC1, FOLR2, FOXA1, FOXF1, FOXF2, FOXJ1, FOXP3, FOXS1, FPR1, FPR2, FPR3, FST, FSTL1, FUT7, FXYD2, FYB1, GAB3, GABRB2, GABRD, GAL3ST2, GAL3ST4, GALM, GALNT10, GALNT5, GALNT6, GAP43, GAPT, GAS1, GAS7, GATA2, GBP1, GBP2, GBP4, GBP5, GBP6, GCSAML, GFI1, GFPT2, GGT5, GIMAP1, GIMAP2, GIMAP4, GIMAP5, GIMAP6, GIMAP7, GJA5, GJB2, GLI1, GLI2, GLIPR1, GLIS2, GLIS3, GLT8D2, GLYATL1, GMFG, GNA14, GNG2, GNGT2, GNLY, GP1BA, GP2, GP5, GPA33, GPC6, GPNMB, GPR132, GPR141, GPR15, GPR171, GPR174, GPR18, GPR183, GPR31, GPR34, GPR39, GPR55, GPR65, GPR68, GPR82, GPR84, GPR85, GPRC5A, GPRIN3, GPSM3, GPX8, GRAMD1B, GRAP, GRAP2, GREM1, GREM2, GRIN2D, GRM4, GRP, GRPR, GSDMA, GTSF1, GUCY1A2, GXYLT2, GZMA, GZMB, GZMH, GZMK, GZMM, H3C10, HABP2, HAMP, HAS1, HAS2, HAVCR2, HCK, HCLS1, HCST, HDC, HEG1, HES2, HFE, HGD, HGF, HHIPL1, HIC1, HK3, HLA-A, HLA-B, HLA-DMA, HLA-DMB, HLA-DOA, HLA-DOB, HLA-DPA1, HLA-DPB1, HLA-DQA1, HLA-DQA2, HLA-DQB1, HLA-DQB2, HLA-DRA, HLA-DRB1, HLA-DRB5, HLA-E, HLA-F, HLA-G, HMCN1, HMOX1, HOPX, HOXA11, HOXB2, HOXB4, HOXB5, HOXB6, HOXB7, HOXB9, HOXC10, HOXC11, HOXC13, HOXD1, HOXD8, HP, HPCAL4, HPGD, HPGDS, HPSE, HPX, HRH1, HRH2, HS3ST2, HS3ST3A1, HS3ST3B1, HS6ST3, HSD11B1, HSD17B6, HSF5, HSH2D, HTR1D, HTR2B, HTR7, HTRA1, HTRA3, HTRA4, HVCN1, IBSP, ICAM1, ICAM3, ICAM4, ICOS, IDO1, IDO2, IFFO1, IFI16, IFI27, IFI30, IFI35, IFI44, IFI44L, IFI6, IFIT1, IFIT2, IFIT3, IFITM1, IFNG, IGF1, IGF2BP1, IGFBP7, IGFL2, IGFLR1, IGSF6, IKZF1, IKZF2, IKZF3, IL10, IL10RA, IL12B, IL12RB1, IL15, IL15RA, IL16, IL17REL, IL18, IL18BP, IL18R1, IL18RAP, IL1B, IL1R1, IL1R2, IL1RN, IL20, IL21R, IL24, IL2RA, IL2RB, IL2RG, IL32, IL33R, IL3RA, IL4I1, IL5RA, IL7, IL7R, IL9R, ILDR2, INHBA, INPP5D, IPCEF1, IRAG2, IRF1, IRF4, IRF7, IRF8, ISG15, ISLR, ITGA11, ITGA4, ITGA5, ITGA8, ITGAD, ITGAL, ITGAM, ITGAX, ITGB2, ITGB7, ITGBL1, ITK, IYD, JAK3, JAKMIP1, JAKMIP2, JAML, JCAD, JCHAIN, JPH3, JSRP1, KBTBD8, KCNA3, KCNAB2, KCND2, KCNE4, KCNH1, KCNJ10, KCNJ15, KCNJ5, KCNK1, KCNK13, KCNK15, KCNN3, KCNS2, KERA, KIF21B, KIF26B, KIF4A, KIR2DL4, KIR3DL2, KLHDC7A, KLHDC7B, KLHL6, KLK4, KLRB1, KLRC1, KLRC2, KLRC3, KLRD1, KLRF1, KLRG1, KLRK1, KMO, KNDC1, KNL1, KYNU, LAG3, LAIR1, LAIR2, LAMA2, LAMP3, LAMP5, LAPTM5, LAT, LAT2, LAX1, LBP, LCK, LCP1, LCP2, LEF1, LGALS2, LGALS9, LGALS9C, LGI2, LHX2, LILRA1, LILRA2, LILRA3, LILRA4, LILRA5, LILRA6, LILRB1, LILRB2, LILRB3, LILRB4, LILRB5, LIMD2, LIME1, LIPC, LOX, LOXL1, LPAR4, LPAR5, LPXN, LRCH2, LRFN2, LRG1, LRP1, LRRC15, LRRC17, LRRC25, LRRC26, LRRC31, LRRC32, LRRC55, LRRK2, LSAMP, LSP1, LST1, LTA, LTB, LTF, LUM, LY6H, LY86, LY9, LY96, LYL1, LYZ, MAB21L4, MAFB, MAGEL2, MAL, MAP4K1, MARCO, MATK, MATN3, MCEMP1, MCOLN2, MCTP1, MEDAG, MEFV, MEGF6, MEI1, MEP1A, METRN, MFAP2, MFAP4, MFAP5, MFNG, MFRP, MFSD2A, MICAL2, MICB, MILR1, MISP, MITF, MLPH, MMP1, MMP10, MMP11, MMP12, MMP13, MMP14, MMP17, MMP2, MMP23B, MMP3, MMP8, MMP9, MN1, MNDA, MOXD1, MPEG1, MRC1, MRC2, MRGPRF, MS4A1, MS4A14, MS4A15, MS4A2, MS4A4A, MS4A6A, MS4A7, MSC, MSR1, MUC1, MUCL1, MX1, MX2, MXRA5, MXRA8, MYBL2, MYO1F, MYO1G, NALF1, NAT1, NCAM2, NCEH1, NCF1, NCF2, NCF4, NCKAP1L, NCR3, NDN, NDNF, NEFL, NEGR1, NEK2, NELL2, NETO1, NEU4, NFAM1, NFATC2, NHSL2, NIBAN3, NID2, NINJ2, NKD1, NKD2, NKG7, NKX3-2, NLRC3, NLRC4, NLRC5, NLRP1, NLRP12, NLRP3, NME8, NNMT, NOD2, NOX4, NPFFR2, NPL, NPTX2, NR2F1, NRK, NRP2, NT5E, NTM, NTNG1, NTNG2, NTRK1, NUAK2, NUGGC, OAS1, OAS2, OAS3, OASL, OGN, OLFML1, OLFML2B, OLFML3, OLR1, OMD, ORM1, OSCAR, OSM, OSR2, OTOA, OTULINL, P2RX1, P2RX7, P2RY10, P2RY12, P2RY13, P2RY14, P2RY2, P2RY6, P2RY8, P4HA3, PADI3, PAG1, PAPLN, PAPPA, PARP14, PARP15, PARP8, PARP9, PARVG, PATL2, PAX1, PAX5, PAX9, PCDH17, PCDH7, PCDHGA12, PCED1B, PCOLCE, PCSK5, PCSK9, PDCD1, PDCD1LG2, PDE10A, PDE1B, PDE6G, PDGFRA, PDGFRB, PDGFRL, PDPN, PDZRN4, PEAK3, PHEX, PIK3AP1, PIK3CD, PIK3CG, PIK3R5, PIK3R6, PILRA, PIM2, PIP, PITX1, PKD2L1, PKIA, PKMYT1, PLA1A, PLA2G10, PLA2G2A, PLA2G2D, PLA2G7, PLAAT2, PLAAT4, PLAC1, PLAC8, PLAU, PLAUR, PLCB2, PLCL2, PLCXD2, PLD4, PLEK, PLEKHG7, PLEKHO1, PLEKHO2, PLPP4, PLPP7, PLPPR5, PLXNC1, PMCH, PNOC, PODN, PODNL1, POSTN, POU2AF1, POU2F2, POU3F1, PPEF1, PPFIA2, PPP1R16B, PRAM1, PRDM1, PRDM6, PRDM8, PREX2, PRF1, PRG4, PRKCB, PRKCQ, PRKG1, PRND, PROC, PRODH, PRR15, PRR5L, PRRX1, PSCA, PSMB10, PSMB8, PSMB9, PSTPIP1, PTAFR, PTCRA, PTGDR, PTGDS, PTGER2, PTGER4, PTGIR, PTGS1, PTH1R, PTPN22, PTPN7, PTPRC, PTPRCAP, PTPRD, PTPRO, PVRIG, PYCARD, PYDC1, PYHIN1, RAB31, RAB33A, RAB37, RAB42, RAC2, RARRES2, RASAL3, RASGRF1, RASGRF2, RASGRP2, RASGRP4, RASL11B, RASSF2, RASSF4, RASSF5, RBP5, RCN3, RCSD1, RDH16, REC8, REEP6, RELT, RENBP, RET, RFTN1, RFX8, RGL4, RGS1, RGS13, RGS16, RGS18, RGS4, RHEX, RHOF, RHOH, RIPK3, RIPOR2, RNASE2, RNASE6, RND1, ROR2, RRM2, RSAD2, RUBCNL, RUFY4, RUNX1T1, RUNX2, RUNX3, S100A14, S100A7, S100A8, S100A9, S100P, S1PR4, SALL1, SALL4, SAMD11, SAMD14, SAMD3, SAMD9, SAMD9L, SAMHD1, SAMSN1, SARDH, SASH3, SCARF2, SCG2, SCGB2A2, SCIMP, SCIN, SCML4, SCT, SDC1, SDR16C5, SDS, SECTM1, SEL1L3, SELE, SELL, SELP, SELPLG, SEMA3A, SEMA3D, SEMA3E, SEMA7A, SERPINA9, SERPINB9, SERPINE1, SERPINF1, SERPING1, SFRP2, SFRP4, SGCD, SGIP1, SH2D1A, SH2D1B, SH2D2A, SH3TC1, SHANK1, SHISA2, SHISA9, SHISAL1, SHISAL2A, SHOX2, SHROOM1, SIDT1, SIGLEC1, SIGLEC10, SIGLEC12, SIGLEC14, SIGLEC15, SIGLEC5, SIGLEC6, SIGLEC7, SIGLEC8, SIGLEC9, SIRPB1, SIRPB2, SIRPG, SIT1, SIX1, SLA, SLA2, SLAMF1, SLAMF6, SLAMF7, SLAMF8, SLC11A1, SLC12A3, SLC15A3, SLC16A3, SLC17A9, SLC18A2, SLC1A1, SLC1A3, SLC1A7, SLC22A3, SLC24A2, SLC24A4, SLC25A53, SLC2A3, SLC2A5, SLC2A6, SLC30A8, SLC37A2, SLC38A4, SLC38A5, SLC40A1, SLC44A4, SLC4A8, SLC6A12, SLC7A7, SLC8A1, SLC9A2, SLC9A9, SLCO2A1, SLCO2B1, SLCO5A1, SLFN11, SLFN12L, SLFN5, SLIT2, SLIT3, SNAI3, SNED1, SNX20, SOCS1, SORCS2, SOWAHA, SOWAHD, SOX2, SP110, SP140, SP140L, SP5, SP6, SPARC, SPATC1, SPDEF, SPI1, SPIB, SPINK8, SPN, SPNS3, SPOCD1, SPOCK1, SPOCK2, SPON1, SPP1, SPTA1, SPTSSB, SRARP, SRGN, SRPX2, SSC5D, SSTR2, ST18, ST3GAL5, ST6GAL2, ST6GALNAC1, ST8SIA4, STAC3, STAP1, STARD4, STAT1, STAT4, STING1, STK10, STK17B, STRA6, STX11, SUCNR1, SULF1, SULT1C2, SUSD2, SVEP1, SYK, SYNDIG1, SYNGR3, SYT11, SYT17, SYT9, TAGAP, TAP1, TARP, TAS1R3, TASL, TBC1D10C, TBX18, TBX21, TBX5, TBXAS1, TCF4, TCHH, TCL1A, TDO2, TDRD1, TDRD9, TENM4, TENT5C, TESPA1, TEX11, TFAP2B, TFEC, TFF1, TFF3, TGFB1, TGFB3, TGFBI, TGM2, THBS2, THBS4, THEMIS, THEMIS2, THPO, THY1, TIFAB, TIGIT, TIMD4, TIPE2, TLDC2, TLL1, TLL2, TLR10, TLR4, TLR6, TLR7, TLR8, TLR9, TM4SF19, TM6SF2, TMC5, TMC8, TMEM119, TMEM130, TMEM150B, TMEM156, TMEM176A, TMEM176B, TMEM200A, TMEM215, TMEM273, TMEM45B, TMEM52B, TMEM63C, TMEM86A, TMEM92, TMIGD2, TMPRSS4, TNFAIP3, TNFAIP6, TNFAIP8, TNFRSF13B, TNFRSF17, TNFRSF1B, TNFRSF4, TNFRSF6B, TNFRSF8, TNFRSF9, TNFSF11, TNFSF12-TNFSF13, TNFSF13B, TNFSF14, TNFSF15, TNFSF4, TNFSF8, TNFSF9, TNIK, TNIP3, TNN, TOR4A, TOX, TOX2, TPK1, TPSAB1, TPSB2, TPSD1, TRABD2A, TRAF1, TRAF3IP3, TRANK1, TRAT1, TREM1, TREM2, TREML1, TREML2, TRIM22, TRPA1, TRPV2, TSHZ3, TSPAN1, TSPAN11, TSPAN32, TTBK1, TTC16, TTC24, TUBA3D, TWIST2, TXK, TYMP, TYROBP, TYRP1, UBASH3A, UBD, UBE2L6, UCP2, UGT2B11, UNC13D, UNC5A, UNC5B, VAMP5, VAV1, VCAM1, VCAN, VGLL3, VNN1, VNN2, VPREB3, VSIG4, VSTM2L, VSTM4, WAS, WDFY4, WIPF1, WNT1, WNT10A, WNT2, WNT5A, WNT7B, WT1, XAF1, XCL1, XCL2, XCR1, XG, XIRP1, XPNPEP2, ZAP70, ZBED2, ZBP1, ZBTB32, ZC3H12D, ZEB1, ZEB2, ZFHX4, ZFPM2, ZNF365, ZNF366, ZNF423, ZNF469, ZNF683, ZNF80, ZNF804A, ZNF831
